Source: Rummagene, which extracts columns of genes from supplementary tables. Genes are given as human symbols even where the study used another organism, and not in the table's order.

Genes (249): HDAC1, RGS11, INO80D, MMP24, HOMER2, GREM1, MYBPC1, TIMP3, RETREG1, PMEL, MAPRE1, KLF7, PKP1, ABRA, SGMS1, CREB5, AGO2, PADI3, FAM13A, XRCC3, NBEAL1, PISD, RBP7, LY96, PRTG, GADD45B, CISH, KBTBD11, AMER3, KCTD20, IST1, LRP6, C1QB, GNG2, CNN3, YPEL2, RAPGEF5, BOC, F10, PDP1, ZAR1L, PPP2R3B, ZNF692, ITGBL1, LPP, BTG2, FOSL2, MYH7B, MPP1, ARFGEF3, ANKIB1, LEPR, SLCO2B1, ALB, FHL2, BTBD6, AFF2, CHRD, OST4, MOCOS, TSPAN18, NR4A2, PHOSPHO2, GPNMB, DCT, ZHX3, NRIP1, CDO1, PTCHD1, HPSE2, RASL12, PTGES, FHOD3, ATF3, KMT2A, PNPLA2, GAP43, C1S, OTUD1, CRISPLD2, SRSF6, AQP4, DAPK2, APOH, PFKFB3, IL33R, CCDC18, ACACB, GPR146, ELL, SLC16A6, ZBTB20, PAMR1, ENOX2, SCN8A, SOCS3, STC2, TRPM1, ZC3H12D, CTHRC1, CCNJ, SESN1, ABHD2, LRRC75A, CHRAC1, ZHX1, HOOK1, TESK2, RAD54L2, KCNH7, EOMES, ASNS, ABI3, EDN2, MST1, ACOT11, SDK1, ADGRG2, BEST3, C11orf96, STK39, SLURP1, KLHL42, JPT1, FAM185A, NME7, AGMO, TNFRSF6B, PPP1R17, FGA, PLIN1, PLXNA4, TRPS1, POC1B, HMBOX1, GAK, GBE1, CEBPD, CHAC1, APOA1, TPH1, HRH1, RNF217, SLC4A7, TRPC6, ELOVL6, NGEF, SGMS2, PPP1R27, SOX13, DYNLRB1, TET2, BLVRA, MCTP1, KLHL6, GAS7, GLUL, GREB1L, CNGA3, CMKLR1, KLF6, OTUD7B, CSRP3, ADAMTS4, ZBTB16, POLK, WDCP, PIM1, PDK4, FOXO3, TMTC1, RXFP3, SUOX, NOCT, CHST9, CXCL14, ULK2, FRS2, EEPD1, TAPBPL, MLANA, IGF1R, FREM2, FKBP5, ACSS1, ZNF800, ZBTB42, FGFR2, CFAP100, FBXL22, SEMA5A, GLOD4, TRPC3, TMEM164, CLSTN2, RRAD, KCNJ8, UTS2R, HBEGF, CLIP2, CCL19, CD47, ARRDC2, TSHZ2, PYURF, MYOG, EPSTI1, KIFC1, MCM9, RSAD2, DUSP8, CNTN4, CHRNA4, SLC22A23, RGCC, TIMM13, BLK, FGB, FSTL4, PMP2, GPX2, GAREM1, GEMIN4, CLP1, ABCB9, FOXO1, MLPH, LCK, MAGI1, SHQ1, MIDN, ASB12, BTG1, SH3BP4, TRIM63, OASL, PAPSS2, PXYLP1, SORCS2, TIPARP, PEBP1, CD9, NPTX1, PROSER2, MOV10, EGLN3, PLCB2, LMOD2, MYH13
Column: Table_3.XLSX-all_counts_A_vs_E-1_edgeR_diffe-Unnamed_1
Caption: and q-value ≤0.05 (Figure 5D) were detected in test group IV (Figure 5C and **Supplementary Table S3**)  Click here for additional data file

Genes (9): DCT, MLPH, SOX13, MYOG, GREM1, GPNMB, TRPM1, MLANA, PMEL
Column: fgene-10-00457.nxml--Gene_name
Caption: synthesis were identified from the above pathways, and these were closely associated with pigmentation (**Table 2**)  Differentially expressed genes related to pigmentationTRPM1SOX13PMELMYOGMLPHMLANAGREM1GPNMBEDNRB2DCT

Paper: PMC6529781
